Paper: PMC6273978
Source: Rummagene, which extracts columns of genes from supplementary tables. Genes are given as human symbols even where the study used another organism, and not in the table's order.

Column: molecules-21-01488.nxml--P450_Isozyme
Caption: 450 inhibition was analyzed by determining IC50 values, and the results are summarized in **Table 3**  Some experiment parameters and cytochrome P450 inhibitionCYP1A2CYP2C19CYP2D6CYP2C9CYP3A4
Genes (5): CYP2C9, CYP2C19, CYP3A4, CYP1A2, CYP2D6
